Paper: PMC4653947
Gene lists read by software from the paper's tables and supplementary files (Rummagene). Names were converted to human gene symbols, whatever the organism studied; row order is not kept.

Column: 12918_2015_231_MOESM7_ESM.xlsx-DC_DV_genes_hiPSC_txt-symbol
Genes (278): DYNAP, DDX27, TCEAL3, GASK1B, PIWIL2, TNFAIP3, ZNF280C, HES1, ZFP42, HBEGF, ECHDC3, WLS, FOSL1, HLX, ZNF143, THYN1, NRBP1, BEX2, RCE1, SLTM, MMP10, HSPB8, CNTN1, FOXH1, SNRNP40, LRIG3, KLF6, IFNGR1, MIIP, ITPKC, KLF4, WNT3, PLK2, PRKAR1B, MYL7, APOBEC3B, FZD5, MCCC1, SMOX, SLC30A1, BTBD7, B3GAT1, SNX13, IFIH1, CXCL8, JUNB, SCD5, RCN3, PTPRA, DNAJA4, NLRP7, HMG20A, APOA2, MYADM, H2AC4, MARVELD3, DNAJA1, SCD, HIVEP2, IVD, C19orf33, MASP1, TESMIN, RASSF1, EBI3, SEMG1, CH25H, GPR176, GATM, HECA, CXCL5, EEF2KMT, DHX37, CALU, PRP4K, TERF1, SOX15, CXCL16, CNMD, PCDH7, TCL1B, FOXQ1, EHD1, ODF2, SLCO2A1, PSENEN, CXCL6, PLA2G10, EXOSC2, RAB37, USP3, TXNDC12, RFC3, TTC3, CDKN2B, RIN2, EIF4E, HES4, CST3, RGL1, NDST2, APOBEC3G, TCEAL4, CCDC81, RBM22, YPEL5, YEATS2, APOBEC3F, SPRY2, SCGB3A2, CTSB, EPSTI1, CTH, ZBTB44, CHCHD4, ENY2, TRNAU1AP, PRPS1, TOMM20, DUSP1, TMEM88, ANKRD13A, ID2, BTAF1, PTPRM, TTLL12, MIXL1, PRDM14, TRIM3, DNMT3L, PPP2R2B, TBC1D15, IGFBP6, ARRB1, ARHGEF35, SPIB, ATG4A, KCNE5, AIFM1, BACE2, ETF1, GLTP, RAI1, DUSP6, MBNL2, CAMK1D, TM9SF1, NODAL, DPPA3, PALLD, GJA4, FYTTD1, DPPA5, HERPUD1, GINS2, NLRP2, CRB3, SOX17, S100A14, VPS53, SSBP1, IQGAP2, CDA, NPPB, MATN3, TOB1, GRM4, WEE1, MAT2A, RPL35A, GPR83, KANSL2, ZKSCAN5, CAMKMT, ZNF33A, TCHP, ING3, FRZB, SFMBT1, GAD1, TOE1, CNTFR, HENMT1, CST1, SLC7A7, PATE2, FBLN2, CD74, RAB25, MMP24, DMAC2L, CDH2, AGL, PAXBP1, KCNG3, PDGFA, TBC1D2, LARP1, LCP1, SLC12A4, IGFBP5, RHOC, IDO1, ATP13A2, CXCR4, GRPR, DUSP10, LRRN4, ACOX3, RAP2C, STAM, CAT, NIBAN1, RFX1, LAMC2, EXOSC4, MACO1, PAXIP1, CSK, SKI, SCN2A, RHOBTB3, TIPARP, TOP3B, LRP8, NAPB, FADD, PGK2, RASIP1, DNMT3B, TACSTD2, PPP2R2C, TSPYL5, CD34, RNASE1, STOX2, FEM1C, SLC16A9, GLIPR2, TTYH1, UBE2V1, RFNG, PDS5B, TENT5A, TSPAN13, AASS, HPGD, CDX2, FERMT1, OGA, CER1, SCAMP2, UGP2, EDN1, NUAK2, NMRK2, MPZL1, CRYAB, GARIN1B, ACKR3, ENC1, GLIPR1L1, CD99L2, ACHE, SMPDL3B, TBXT, MX1, FAM89A, CCDC167, CCDC126, PTGS1, NMI, BUB3, ZNF701, FAM20B, CCNG2, PRRX1, BBS2
